Paper: PMC13173691
Gene lists read by software from the paper's tables and supplementary files (Rummagene). Names were converted to human gene symbols, whatever the organism studied; row order is not kept.

Column: v1.xml-Table_1-EoE2
Genes (6): CAPN14 CLEC16A EMSY GALNT14 NSMCE1 WDR36

Column: v1.xml-Table_2A-EoE1
Genes (12): BLTP1 CD247 CXCR5 CYLD FBXO45 JAZF1 LPP PRAG1 RAD51B RANBP6 SLC7A10 TNFSF4

Column: v1.xml-Table_2B-EoE2
Genes (10): BACH2 CAMK4 CLEC16A EMSY IL13 IL4R RORA SMAD3 STAT6 WDR36
